Paper: PMC10302540 (part 10 of 19)
Gene lists read by software from the paper's tables and supplementary files (Rummagene). Names were converted to human gene symbols, whatever the organism studied; row order is not kept.

Column: mmc4.xlsx-G2-VE-Names_of_the_transcripts_with_Gi2_-0_01
Caption: Table S4
Genes (1957): A2M, A4GNT, AARD, ABCA10, ABCA3, ABCA6, ABCA8, ABCA9, ABCB1, ABCB4, ABCB5, ABCC9, ABCD2, ABI3BP, ABRA, ACACB, ACADL, ACKR1, ACOX2, ACSL6, ACSM5, ACSS3, ACTA2, ACTC1, ACTG2, ACTN2, ADA2, ADAM19, ADAM22, ADAM23, ADAM33, ADAMTS1, ADAMTS10, ADAMTS15, ADAMTS16, ADAMTS18, ADAMTS2, ADAMTS3, ADAMTS4, ADAMTS5, ADAMTS8, ADAMTS9, ADAMTSL1, ADAMTSL3, ADARB1, ADARB2, ADCY1, ADCY2, ADCY5, ADCYAP1, ADD2, ADGRA2, ADGRB1, ADGRB2, ADGRB3, ADGRD1, ADGRG2, ADGRL3, ADH1B, ADHFE1, ADRA1A, ADRB3, AEBP1, AFF2, AFF3, AGTR1, AIF1, AK5, AKAP12, AKAP6, AKT3, ALB, ALDH1A2, ALDH1L2, ALK, ALKAL1, ALKAL2, AMPH, ANGPT1, ANGPTL1, ANGPTL2, ANGPTL3, ANGPTL7, ANK2, ANKDD1A, ANKRD44, ANKRD53, ANKRD55, ANKRD6, ANKS1B, ANO5, ANOS1, ANTXR1, ANXA6, AOAH, AOC3, AOX1, AP3B2, APBA2, APBB1, APCDD1L, APLP1, APOB, APOD, APOLD1, AQP1, AR, ARHGAP15, ARHGAP20, ARHGAP24, ARHGAP28, ARHGAP31, ARHGAP6, ARHGEF15, ARHGEF17, ARHGEF25, ARHGEF26, ARHGEF33, ARHGEF6, ARK2C, ARMCX1, ARMCX2, ARMH4, ARNT2, ARRDC5, ARSB, AS3MT, ASB2, ASCL1, ASGR2, ASPA, ASPN, ASPNAT, ASTN1, ASXL3, ATOH8, ATP10A, ATP1A2, ATP1B2, ATP2B2, ATP6V1G2, ATP8A2, ATP8B2, ATP8B4, ATRNL1, AVPR1A, AVPR2, AXL, B3GAT1, B4GALNT4, BAALC, BACH2, BARX1, BCHE, BCL2, BEND4, BEND5, BEND6, BEX1, BEX2, BEX4, BEX5, BHLHE22, BHMT, BHMT2, BICC1, BLK, BMERB1, BMP3, BMP5, BMPER, BMPR1B, BMX, BNC2, BOC, BRINP3, BRSK1, BSN, BTK, BTLA, C10orf105, C11orf21, C14orf132, C16orf54, C16orf89, C1QA, C1QB, C1QC, C1QTNF2, C1QTNF3, C1QTNF4, C1QTNF7, C1R, C1S, C1orf162, C3, C3AR1, C3orf18, C3orf70, C4A, C5AR1, C7, C8orf34, C8orf48, CACNA1C, CACNA1E, CACNA1H, CACNA1I, CACNA2D1, CACNA2D2, CACNA2D3, CACNB2, CACNB4, CADM1, CADM2, CADM3, CALD1, CALHM5, CAMK2B, CAMK4, CAND2, CAPN6, CARNS1, CASQ1, CASQ2, CASS4, CAVIN2, CBFA2T3, CBS, CBX6, CBX7, CC2D2A, CCBE1, CCDC110, CCDC136, CCDC141, CCDC144A, CCDC158, CCDC178, CCDC69, CCDC8, CCDC80, CCDC85A, CCDC89, CCIN, CCL11, CCL13, CCL14, CCL19, CCL2, CCL21, CCM2L, CCN1, CCN2, CCN4, CCN5, CCR1, CCR2, CCR4, CCR5, CCR7, CD163, CD180, CD19, CD1C, CD1D, CD1E, CD200, CD209, CD22, CD226, CD27, CD28, CD300LB, CD300LG, CD33, CD36, CD37, CD38, CD48, CD53, CD69, CD79A, CD79B, CD84, CD8A, CD8B, CDH11, CDH19, CDH2, CDH23, CDH4, CDHR3, CDK14, CDK5R2, CDKL2, CDO1, CDON, CECR2, CELF2, CELF4, CEND1, CEP112, CEP126, CEP85L, CES1, CFAP54, CFAP91, CFH, CFL2, CFP, CGNL1, CH25H, CHAD, CHD5, CHGA, CHGB, CHL1, CHODL, CHRD, CHRDL1, CHRDL2, CHRM2, CHRNA3, CHST10, CHST8, CHST9, CILP, CIMAP3, CKB, CKM, CKMT2, CLDN11, CLDN5, CLEC10A, CLEC17A, CLEC1A, CLEC3B, CLEC4F, CLEC4G, CLGN, CLIC2, CLIC6, CLIP3, CLMP, CLSTN2, CLU, CLUL1, CMKLR1, CMYA5, CNGA3, CNIH3, CNKSR2, CNN1, CNR1, CNR2, CNRIP1, CNTFR, CNTLN, CNTN1, CNTN2, CNTN3, CNTN4, CNTNAP1, CNTNAP3, COL14A1, COL19A1, COL21A1, COL23A1, COL24A1, COL25A1, COL26A1, COL2A1, COL3A1, COL4A3, COL4A4, COL4A5, COL4A6, COL6A2, COL6A3, COL6A5, COL6A6, COL8A1, COL8A2, COLEC11, COLEC12, COLGALT2, COLQ, COMP, CORIN, CORO2B, CORO6, COX7A1, CP, CPA3, CPAMD8, CPE, CPEB1, CPED1, CPLX2, CPQ, CPXM2, CPZ, CR1, CR2, CRABP1, CRB1, CRHBP, CRISPLD1, CRISPLD2, CRLF1, CRTAC1, CSDC2, CSF1R, CSF2RB, CSMD1, CSMD2, CST2, CTNNA3, CTNND2, CTSF, CTSG, CTSK, CTSO, CTTNBP2, CUBN, CUX2, CX3CL1, CXCL12, CXCL9, CXCR5, CYBB, CYBRD1, CYFIP2, CYP11A1, CYP1B1, CYP21A2, CYP27A1, CYP2U1, CYP46A1, CYP7B1, CYRIA, CYS1, CYSLTR1, CYSLTR2, CYTIP, CYTL1, CYYR1, DAAM2, DAB1, DACT1, DACT3, DBH, DCAF12L2, DCHS1, DCHS2, DCLK1, DCLK2, DCN, DCX, DDIT4L, DDO, DDR2, DEMA1, DENND2A, DEPP1, DES, DGKB, DGKG, DHH, DIPK2B, DIRAS1, DIRAS3, DIXDC1, DKK2, DLC1, DLG2, DLG4, DMD, DMGDH, DNAAF9, DNAH11, DNAH14, DNAJC18, DNAJC5B, DNALI1, DNER, DNM3, DOCK10, DOCK2, DOCK3, DOCK8, DOK2, DOK5, DOK6, DPEP2, DPP6, DPT, DPY19L2, DPYSL3, DPYSL4, DRP2, DSCAML1, DSEL, DTNA, DTX3, DUSP15, DUSP19, DUSP26, DYNC1I1, DYNC2H1, DZIP1, EBF1, EBF2, EBF3, EBF4, EBI3, ECEL1, ECHDC3, ECM2, ECRG4, EDA, EDA2R, EDIL3, EDNRB, EFCAB6, EFEMP1, EFEMP2, EFHC2, EFHD1, EGR2, ELAVL4, ELMO1, ELN, ELOVL2, EMCN, EMID1, EMILIN1, EML1, ENAM, ENOX1, ENPP2, ENPP3, ENPP5, ENPP6, ENTREP1, ENTREP2, EPB41L3, EPCIP, EPDR1, EPHA3, EPHA5, EPHA6, EPHA7, EPHB6, EPM2A, EPYC, ERBB4, ERC2, ERICH3, ERO1B, ERVFRD-1, ESR1, ESRRB, ESRRG, EVC, EVC2, EVI2A, EVI2B, EVL, EXTL1, EYA1, EYA4, F10, F13A1, F8, FABP3, FABP4, FAIM2, FAM107A, FAM110B, FAM110D, FAM124A, FAM124B, FAM135B, FAM13C, FAM149A, FAM153A, FAM163A, FAM180A, FAM181B, FAM184A, FAM20A, FAM20C, FAM229B, FAM43B, FAP, FAT3, FAT4, FAXC, FAXDC2, FBLN1, FBLN2, FBLN5, FBLN7, FBN1, FBXL13, FBXL7, FCER1A, FCER2, FCGR1A, FCGR2B, FCGR2C, FCN1, FCRL1, FCRL2, FCRL3, FCRL5, FCRL6, FCRLA, FDCSP, FERMT2, FGA, FGD5, FGF12, FGF13, FGF14, FGF2, FGF5, FGF7, FGFR1, FGL2, FGR, FHL1, FHL5, FHOD3, FIBIN, FIGN, FILIP1, FILIP1L, FLI1, FLNA, FLNC, FLRT2, FLT3, FMN2, FMO1, FMO2, FMOD, FN1, FNBP1, FNDC1, FNDC5, FOLR1, FOLR2, FOXD3, FOXF1, FOXF2, FOXG1, FOXP2, FPR1, FPR3, FREM1, FRMD3, FRY, FRZB, FSD1, FSTL1, FUZ, FXYD1, FXYD2, FXYD6, FZD4, FZD8, GAB3, GABRB3, GADD45B, GALNT13, GALNT15, GALNT16, GALNT17, GAMT, GAP43, GAPT, GAS1, GAS7, GASK1A, GASK1B, GATA5, GBGT1, GCK, GCSAML, GDF1, GDF10, GDF5, GDF6, GDF7, GDNF, GEM, GFPT2, GFRA1, GFRA2, GFRA3, GGT5, GGTA1, GHR, GHRL, GIMAP1, GIMAP4, GIMAP5, GIMAP6, GIMAP7, GIMAP8, GIPC3, GJA5, GLI3, GLIPR2, GLIS2, GLRB, GLT8D2, GLYATL2, GMPR, GNAL, GNAO1, GNAZ, GNB4, GNG2, GNG7, GPAT2, GPBAR1, GPC3, GPC6, GPER1, GPIHBP1, GPLD1, GPM6A, GPM6B, GPR155, GPR162, GPR17, GPR171, GPR173, GPR174, GPR183, GPR20, GPR27, GPR34, GPR88, GPRASP1, GPRC5B, GPX7, GRAP2, GREB1, GREM1, GREM2, GRIA1, GRIA3, GRIA4, GRID1, GRIK2, GRIK3, GRIK5, GRIN2A, GRIP2, GRM6, GRP, GRPR, GSPT2, GSTM5, GTF2A1L, GUCY1A1, GUCY1A2, GUCY1B1, GXYLT2, GYPC, GYPE, GZMH, GZMK, HACD4, HAND2, HAS1, HCN4, HDC, HDGFL3, HDX, HEG1, HEYL, HFM1, HGF, HHIP, HHIPL1, HIC1, HIF3A, HLA-DOA, HLA-DQA2, HLA-DQB2, HLF, HMCN1, HMGCLL1, HPCAL4, HPGDS, HPN, HPSE2, HRC, HRH2, HS3ST2, HS6ST3, HSD11B1, HSD17B14, HSPA12A, HSPA12B, HSPB2, HSPB6, HSPB7, HSPB8, HTR1B, HTR2A, HTRA3, HUNK, HVCN1, HYDIN, ICA1L, ID4, IFFO1, IGDCC4, IGF1, IGFBP5, IGFBPL1, IGSF10, IGSF11, IGSF21, IGSF9B, IHO1, IKZF1, IKZF3, IL10RA, IL11RA, IL16, IL1R1, IL22RA2, IL33, IL6, ILDR2, INA, INMT, INSRR, INSYN1, IP6K3, IQSEC3, IRAG1, IRAK3, IRF4, IRX6, ISLR, ISLR2, ISM1, ITGA1, ITGA10, ITGA11, ITGA4, ITGA7, ITGA8, ITGA9, ITGAL, ITGB1BP2, ITGB3, ITGBL1, ITIH3, ITIH4, ITIH5, ITK, ITM2A, ITPR1, JAKMIP1, JAKMIP2, JAKMIP3, JAM2, JAM3, JAML, JCAD, JCHAIN, JPH2, JPH3, JPH4, KANK2, KANK3, KANK4, KBTBD12, KCNA2, KCNA3, KCNA5, KCNA6, KCNB1, KCNB2, KCND1, KCND2, KCND3, KCNE1, KCNE2, KCNE4, KCNH1, KCNH2, KCNIP1, KCNIP3, KCNJ10, KCNJ12, KCNJ16, KCNJ5, KCNJ8, KCNK2, KCNK3, KCNMA1, KCNMB1, KCNMB2, KCNN3, KCNQ4, KCNQ5, KCNT1, KCNT2, KCTD12, KERA, KHDRBS3, KIAA1614, KIAA1755, KIF19, KIF1A, KIF5A, KIF5C, KIF6, KIF7, KIRREL3, KIT, KL, KLF12, KLF15, KLF17, KLF9, KLHDC1, KLHL14, KLHL32, KLHL38, KLHL4, KLHL41, KLHL6, KLRD1, KLRG1, KLRK1, KY, L1CAM, L3MBTL4, LAIR1, LAMA2, LAMA4, LAMP5, LARP6, LAX1, LCN10, LDB2, LDB3, LDLRAD4, LDOC1, LEFTY2, LEPR, LGI2, LGI4, LHFPL6, LHX6, LIFR, LILRA4, LILRA6, LILRB1, LILRB5, LIMCH1, LIMS2, LIN7A, LINGO2, LINGO3, LIX1, LIX1L, LMO3, LMOD1, LMOD3, LONRF2, LOXL1, LOXL4, LPAR1, LPAR4, LPL, LRCH2, LRFN5, LRMDA, LRP1B, LRP3, LRRC15, LRRC17, LRRC2, LRRC32, LRRC4B, LRRC4C, LRRC55, LRRC7, LRRIQ1, LRRK2, LRRN1, LRRN2, LRRN3, LRRN4CL, LSAMP, LSP1, LTBP1, LTBP2, LTBP3, LTC4S, LTF, LUM, LURAP1, LVRN, LY6H, LY86, LY9, LYVE1, MAB21L1, MAGED4B, MAGEE1, MAGEH1, MAGEL2, MAGI2, MAMDC2, MAN1C1, MAOB, MAP1A, MAP1B, MAP1LC3C, MAP3K12, MAP4K1, MAP6, MAP7D2, MAP9, MAPK10, MAPK4, MAPT, MARCO, MASP1, MCOLN3, MDGA1, MED12L, MEDAG, MEF2C, MEGF10, MEI1, MEIS3, MEOX1, MEOX2, METTL24, MFAP4, MFAP5, MGARP, MGAT5B, MGP, MICU3, MILR1, MITF, MKX, MLF1, MMP16, MMP2, MMP23B, MMRN1, MN1, MOXD1, MPDZ, MPEG1, MPP2, MPPED2, MPV17L, MPZ, MRAS, MRC1, MRGPRF, MROH7, MROH8, MS4A1, MS4A14, MS4A2, MS4A4A, MS4A6A, MS4A7, MSC, MSI1, MSR1, MSRB3, MT1A, MT1M, MTCL3, MTUS2, MUC6, MUSK, MUSTN1, MXRA8, MYBPC2, MYCT1, MYEF2, MYH11, MYL9, MYLK, MYO16, MYO18B, MYO3A, MYOC, MYOCD, MYOM1, MYOM2, MYOT, MYOZ3, MYRIP, NACAD, NALCN, NALF2, NAP1L2, NAP1L3, NAP1L5, NAV3, NBEA, NCALD, NCAM1, NCAM2, NCKAP1L, NDN, NDNF, NDST3, NECAB1, NEFH, NEGR1, NETO1, NEXMIF, NEXN, NFASC, NFATC4, NGFR, NHSL2, NIBAN1, NIBAN3, NID1, NIPSNAP3B, NKAPL, NKX3-2, NKX6-1, NLGN1, NLGN2, NLGN3, NLGN4X, NME5, NMUR1, NNMT, NOG, NOVA1, NPAS3, NPAS4, NPR1, NPR2, NPR3, NPTX1, NPTX2, NPTXR, NPY1R, NR2F1, NR3C2, NR4A3, NRG2, NRK, NRN1, NRROS, NRXN1, NRXN2, NRXN3, NSG2, NTM, NTN1, NTN3, NTN4, NTNG1, NTNG2, NTRK3, NUDT10, NUDT11, NUGGC, NXPH3, OBSL1, ODAD2, ODAM, OGDHL, OGN, OLFM1, OLFML1, OLFML3, OMD, OPCML, OPRL1, OSBPL6, OSR1, P2RX1, P2RX2, P2RX7, P2RY10, P2RY12, P2RY13, P2RY14, P2RY8, P3H3, PABPC4L, PABPC5, PACRG, PACSIN1, PAIP2B, PAK3, PALLD, PALM, PALM2AKAP2, PAPLN, PARD3B, PARM1, PARVG, PBX1, PCBP3, PCDH10, PCDH11X, PCDH19, PCDH20, PCDH7, PCDH9, PCDHA10, PCDHA11, PCDHA12, PCDHA3, PCDHA6, PCDHAC1, PCDHAC2, PCDHB4, PCDHB5, PCDHGA12, PCDHGA2, PCDHGA3, PCDHGA5, PCDHGB5, PCDHGB6, PCDHGB7, PCLO, PCOLCE, PCOLCE2, PCP4, PCSK1, PCSK1N, PCSK2, PCYT1B, PDCD1LG2, PDE10A, PDE1A, PDE1B, PDE1C, PDE2A, PDE3A, PDE4B, PDE5A, PDE6B, PDE7B, PDE8B, PDE9A, PDGFC, PDGFD, PDGFRA, PDGFRL, PDK4, PDLIM3, PDZD4, PDZRN3, PDZRN4, PEG10, PEG3, PENK, PGA3, PGC, PGM5, PGR, PHF21B, PHYHD1, PHYHIP, PHYHIPL, PI15, PI16, PIANP, PID1, PIEZO2, PIK3CG, PIK3R5, PIK3R6, PKD1L2, PKHD1, PKHD1L1, PKIA, PKNOX2, PLA1A, PLA2G2D, PLA2G4C, PLA2G5, PLAAT5, PLAC9, PLCB4, PLCL1, PLCL2, PLCXD3, PLD4, PLEK, PLEKHG4B, PLEKHO1, PLIN4, PLIN5, PLN, PLP1, PLPP3, PLPP7, PLPPR4, PLXNA4, PLXNC1, PM20D1, PMP2, PMP22, PNCK, PNMA3, PNMA6A, PNMA8A, PNMA8B, PNOC, PODN, POMC, POPDC1, POPDC2, POPDC3, POSTN, POU6F1, PPARGC1A, PPFIA2, PPM1E, PPM1K, PPP1R12B, PPP1R14A, PPP1R16B, PPP1R1A, PPP1R9A, PPP2R2B, PRAM1, PRDM5, PRDM6, PRDM8, PRELP, PREX1, PREX2, PRG4, PRICKLE1, PRICKLE2, PRIMA1, PRKAA2, PRKACB, PRKAR2B, PRKCB, PRKCQ, PRKD1, PRKG1, PRKN, PRND, PRPH, PRPH2, PRRG3, PRRX1, PRTG, PRUNE2, PSD, PTCH2, PTCHD1, PTGDR, PTGDS, PTGER1, PTGER2, PTGER3, PTGFR, PTGIS, PTH1R, PTN, PTPN20, PTPN5, PTPRC, PTPRD, PTPRM, PTPRN, PTPRS, PTPRT, PTX3, PURG, PWWP3B, PYGM, PYGO1, PYHIN1, RAB39B, RAB3C, RAB3IL1, RAB6B, RAB9B, RADIL, RAI2, RAMP1, RANBP3L, RARB, RARRES2, RASD1, RASD2, RASGEF1C, RASGRF2, RASGRP2, RASGRP4, RASL10B, RASL12, RASSF2, RASSF8, RBFOX3, RBM11, RBM20, RBM24, RBMS3, RBP5, RBPMS2, RCAN2, RCSD1, RECK, REEP1, REEP2, RELN, REM1, RERG, RERGL, RET, RGL3, RGMA, RGN, RGS1, RGS11, RGS13, RGS18, RGS2, RGS22, RGS4, RGS5, RGS7BP, RGS9, RHBDL3, RHOJ, RIC3, RIMKLB, RIMS1, RIMS2, RIMS4, RIPOR2, RND2, RNF112, RNF150, RNF175, RNF180, RNF212, RNF217, RNLS, ROR1, ROR2, RORB, RPRM, RPS6KA6, RSPO1, RSPO2, RSPO3, RSPO4, RTL3, RTL5, RTN1, RUBCNL, RUNDC3B, RUNX1T1, RXRG, RYR1, RYR2, RYR3, S100B, S1PR1, S1PR3, SALL2, SAMD11, SAMD3, SAMD4A, SARDH, SBSPON, SCARA3, SCARA5, SCARF2, SCG2, SCG3, SCG5, SCGB3A1, SCIMP, SCN11A, SCN1B, SCN2A, SCN2B, SCN3A, SCN3B, SCN4A, SCN4B, SCN5A, SCN7A, SCN9A, SCRG1, SCTR, SCUBE1, SCUBE2, SCUBE3, SDC2, SDK1, SELE, SELENOM, SELL, SELP, SEMA3A, SEMA3D, SEMA3E, SEMA3G, SEMA6D, SERP2, SERPINA5, SERPINF1, SERPING1, SETBP1, SFMBT2, SFRP1, SFRP2, SFRP4, SFRP5, SGCA, SGCD, SGCE, SGCG, SGIP1, SGSM1, SH2D1A, SH3BGR, SH3GL2, SH3RF3, SHANK1, SHC2, SHC4, SHE, SHISA2, SHISA3, SHISA6, SHISA9, SHISAL1, SHISAL2A, SIGLEC1, SIGLEC11, SIGLEC6, SIGLEC8, SLA, SLAIN1, SLAMF1, SLAMF6, SLC13A3, SLC14A1, SLC16A12, SLC16A7, SLC17A7, SLC18A2, SLC1A2, SLC1A7, SLC22A17, SLC24A3, SLC24A4, SLC24A5, SLC25A27, SLC26A7, SLC27A6, SLC2A14, SLC2A3, SLC2A4, SLC35F1, SLC45A1, SLC4A3, SLC4A4, SLC5A5, SLC60A1, SLC6A16, SLC6A17, SLC7A2, SLC8A1, SLC8A2, SLC8A3, SLC9A9, SLCO4C1, SLCO5A1, SLIT2, SLIT3, SLITRK2, SLITRK3, SLITRK4, SLITRK5, SMAD9, SMARCA1, SMARCD3, SMO, SMOC2, SMTNL2, SNAP25, SNCA, SNED1, SNRPN, SOBP, SOD3, SOHLH2, SORBS1, SORBS2, SORCS1, SORCS2, SOX10, SOX17, SOX5, SPACA6, SPARCL1, SPART, SPEG, SPIB, SPMIP5, SPOCK1, SPOCK2, SPOCK3, SPON1, SPSB4, SPTBN4, SRGN, SRL, SRPX, SRSF12, SSC5D, SSPN, SSTR2, ST3GAL6, ST6GAL2, ST6GALNAC3, ST6GALNAC5, ST8SIA1, STAB1, STAB2, STAC2, STAP1, STARD8, STAT4, STK32A, STK32B, STK33, STMN2, STON1, STUM, STXBP5L, SULF1, SULT1C4, SUSD5, SV2A, SV2B, SVEP1, SYCP2, SYDE2, SYN2, SYNC, SYNDIG1, SYNE1, SYNE3, SYNGR1, SYNM, SYNPO2, SYPL2, SYT11, SYT14, SYT15, SYT3, SYT6, SYT9, TACR1, TACR2, TAFA2, TAFA5, TAGAP, TAGLN, TAL1, TASL, TBCEL, TBX18, TBX21, TBX5, TCEA2, TCEAL2, TCEAL3, TCEAL6, TCEAL7, TCF21, TCF4, TCL1A, TCN2, TDRD10, TDRD9, TECTA, TEK, TENM1, TENM4, TENT5C, TESPA1, TF, TFEC, TGFB1I1, TGFB2, TGFB3, TGFBR3, TGM2, THBS1, THBS4, THPO, THSD7A, THSD7B, TIGIT, TIMP2, TIMP3, TLCD4, TLE2, TLL1, TLR10, TLR4, TLR7, TLR8, TLR9, TM6SF1, TMEM100, TMEM108, TMEM119, TMEM121, TMEM130, TMEM132C, TMEM132E, TMEM170B, TMEM178A, TMEM200A, TMEM200B, TMEM200C, TMEM240, TMEM255A, TMEM273, TMEM35A, TMEM47, TMEM59L, TMEM71, TMEM74, TMOD1, TMSB15B, TMT1A, TMTC1, TNFRSF13B, TNFRSF17, TNFRSF8, TNFSF12, TNFSF4, TNFSF8, TNN, TNNI3K, TNS1, TNS2, TNXB, TOX, TOX2, TPM2, TPO, TPSAB1, TPSB2, TPSD1, TRAM1L1, TRAT1, TRIM50, TRIM58, TRIM9, TRMT9B, TRO, TRPC1, TRPC3, TRPM3, TRPV6, TSC22D3, TSHR, TSHZ2, TSHZ3, TSPAN11, TSPAN18, TSPAN2, TSPAN32, TSPOAP1, TSPYL5, TTC28, TTLL7, TTYH2, TUB, TUBB2B, TUSC3, TWIST2, TXLNB, TXNIP, TYRP1, UBE2QL1, UCHL1, UNC5C, UNC80, USHBP1, USP44, USP51, VASH2, VAT1L, VCAM1, VCAN, VEGFD, VENTX, VGLL3, VIM, VIP, VIPR2, VIT, VPREB3, VSIG4, VSTM2L, VSTM4, VTN, VXN, WASF3, WDFY4, WDR17, WDR86, WIF1, WIPF1, WIPF3, WNK3, WNT6, WSCD1, WSCD2, XIRP1, XPNPEP2, YPEL1, YPEL4, ZBTB10, ZBTB16, ZBTB20, ZCCHC18, ZCCHC24, ZCWPW2, ZDBF2, ZDHHC15, ZEB1, ZEB2, ZFHX4, ZFP2, ZFP28, ZFP3, ZFP30, ZFP82, ZFPM2, ZIK1, ZKSCAN7, ZMAT1, ZNF135, ZNF141, ZNF154, ZNF177, ZNF208, ZNF229, ZNF254, ZNF256, ZNF257, ZNF285, ZNF287, ZNF311, ZNF329, ZNF331, ZNF334, ZNF345, ZNF347, ZNF354C, ZNF366, ZNF382, ZNF385B, ZNF385D, ZNF415, ZNF418, ZNF420, ZNF423, ZNF429, ZNF43, ZNF433, ZNF439, ZNF454, ZNF470, ZNF471, ZNF483, ZNF486, ZNF491, ZNF518B, ZNF521, ZNF528, ZNF536, ZNF540, ZNF559, ZNF568, ZNF569, ZNF570, ZNF571, ZNF578, ZNF582, ZNF583, ZNF595, ZNF606, ZNF610, ZNF625, ZNF626, ZNF660, ZNF662, ZNF665, ZNF667, ZNF676, ZNF677, ZNF681, ZNF682, ZNF704, ZNF709, ZNF71, ZNF727, ZNF732, ZNF737, ZNF790, ZNF793, ZNF804A, ZNF813, ZNF829, ZNF831, ZNF835, ZNF843, ZNF844, ZNF85, ZNF853, ZNF879, ZNF880, ZNF93, ZSCAN18, ZSCAN23

Column: mmc4.xlsx-G2_VE-Names_of_the_transcripts_with_Gi2_0_01
Caption: Table S4
Genes (641): A2ML1, ABCA12, ABCA13, ABCC3, ABHD17C, ACE2, ADAMTSL5, ADGRF1, ADGRF4, ADGRG7, ADORA2B, AGMAT, AGPAT2, AGR2, AGR3, AKR1B10, AKR7A3, ALDH3B2, ALOX12B, ALOXE3, AMN, ANKRD22, ANKS4B, ANO9, ANXA1, ANXA13, ANXA2, ANXA8, ANXA8L1, AP1M2, APOBEC3A, AQP3, ARHGAP32, ARHGEF16, ASCL2, ASF1B, ASPG, ATP10B, ATP2C2, AURKB, B3GNT3, BAIAP2L2, BARX2, BICDL2, BIK, BIRC5, BNIP5, BNIPL, BOP1, BSPRY, BTNL3, BUB1, BUB1B, C11orf86, C19orf33, C1orf116, C1orf210, C6orf132, C6orf141, CALML3, CALML5, CAMSAP3, CAPN14, CAPNS2, CARD14, CASP5, CBLC, CCL20, CCNB1, CCNB2, CD177, CD24, CDA, CDC20, CDC25A, CDC25C, CDC45, CDC6, CDCA2, CDCA3, CDCA5, CDCA7, CDCA8, CDCP1, CDH1, CDH16, CDH17, CDH3, CDHR2, CDHR5, CDK1, CDS1, CDSN, CDT1, CDX1, CDX2, CEACAM1, CEACAM5, CEACAM6, CEACAM7, CEMIP, CENPA, CENPM, CEP55, CERS3, CES2, CES3, CFTR, CGN, CHP2, CIMAP2, CKAP2L, CKMT1A, CKMT1B, CLCA2, CLCA4, CLDN3, CLDN4, CLDN7, CLIC3, CLRN3, CNFN, CNKSR1, COL17A1, COXFA4L3, CPA4, CRABP2, CRB3, CRCT1, CRNN, CRYBG2, CSTA, CSTB, CTSV, CXCL1, CXCL3, CXCL8, CYB5R2, CYP2B6, CYP2C18, CYP2J2, CYP2S1, CYP2W1, CYP4F11, CYP4F2, CYP4F3, CYSRT1, DDC, DEFB103B, DEFB4A, DEGS2, DHRS9, DLGAP5, DMBT1, DMKN, DQX1, DSC2, DSC3, DSG1, DSG3, DSP, DUOX2, DUOXA2, E2F2, E2F8, EDAR, EFNA2, EFNA3, EFNB1, EHF, ELF3, ELMO3, EMX1, EPCAM, EPGN, EPHA1, EPHA2, EPN3, EPS8L1, EPS8L2, EPS8L3, ERBB2, EREG, ERN2, ESPL1, ESPN, ESRP1, ETV4, EVPL, EXO1, F12, F2RL1, FABP2, FABP5, FAM25A, FAM25G, FAM3D, FBXW10B, FERMT1, FEZF1, FGFBP1, FGFR3, FGFR4, FOSL1, FOXM1, FOXN1, FUT2, FUT3, FUT6, FXYD3, GAL3ST2, GALNT3, GBP6, GCNT3, GDPD2, GDPD3, GGT6, GJB1, GJB2, GJB3, GJB4, GJB5, GJB6, GLTPD2, GPA33, GPR15LG, GPR39, GPRC5A, GPX2, GRB7, GRHL1, GRHL2, GRHL3, GRIN2D, GSDMA, GSDMC, GSTP1, GUCY2C, HAS3, HEPHL1, HES2, HHLA2, HJURP, HK2, HKDC1, HMGA1, HMGA2, HNF4A, HOXA10, HOXA11, HOXA13, HOXB13, HOXB9, HOXC10, HOXC11, HOXC13, HOXC9, HR, HSD11B2, HSD17B2, HTR1D, IFI27, IGFL1, IHH, IL17C, IL1A, IL1B, IL1RN, IL20RB, IL22RA1, IL36B, IL36G, IL36RN, ILDR1, INAVA, IQGAP3, ITGB4, ITGB6, IVL, IYD, JPT1, JUP, KCNK1, KDF1, KIF18B, KIF20A, KIF2C, KIF4A, KIFC1, KLC3, KLF5, KLK1, KLK10, KLK11, KLK12, KLK13, KLK5, KLK6, KLK7, KLK8, KLK9, KNL1, KPRP, KRT13, KRT14, KRT15, KRT16, KRT17, KRT18, KRT19, KRT23, KRT4, KRT5, KRT6A, KRT6B, KRT6C, KRT7, KRT75, KRT78, KRT80, KRTCAP3, KRTDAP, LAD1, LAMB3, LCN2, LGALS4, LGALS7, LGALS7B, LGALS9C, LIPH, LLGL2, LMO7, LPAR5, LRRC8E, LY6D, LY6G6C, LYPD2, LYPD3, MAB21L3, MAB21L4, MACC1, MAGEA3, MAGEA6, MAL2, MALL, MAP7, MAPK13, MARVELD3, MCM10, MDFI, MELK, MEP1A, MISP, MKI67, MMP1, MMP10, MMP3, MNMIP1, MOCOS, MROH6, MSLN, MST1R, MTFR2, MUC13, MUC17, MUC2, MUC20, MUC21, MUC4, MYB, MYBL2, MYEOV, MYH14, MYO1A, MYO5B, MYO7B, MYOM3, NAPRT, NAT2, NCAPG, NCAPH, NCCRP1, NECTIN1, NECTIN4, NEK2, NGEF, NHERF1, NIBAN2, NIPAL1, NMU, NOS2, NOXO1, NR1I2, NRARP, NUDT8, NUP62CL, NUSAP1, OAS1, OCLN, OIP5, OLFM4, ORC1, OTOP3, OTX1, OVOL1, OVOL2, P2RY2, PADI1, PAK6, PAX9, PBK, PCLAF, PCSK9, PDX1, PDZK1IP1, PERM1, PERP, PGLYRP3, PGLYRP4, PHLDA2, PI3, PIGR, PITX1, PIWIL1, PKMYT1, PKP1, PKP2, PKP3, PLA2G2F, PLA2G4D, PLA2G4E, PLA2G4F, PLCB3, PLEK2, PLEKHG6, PLEKHN1, PLEKHS1, PLK1, PLPP2, PLS1, POF1B, PPL, PPP1R13L, PPP1R14C, PPP1R14D, PPP1R1B, PRAP1, PROM2, PRR15L, PRR7, PRSS22, PRSS27, PRSS3, PRSS8, PSORS1C2, PTK6, PTPRH, PTTG1, RAB25, RAB38, RAD51, RAET1E, RAET1G, RAET1L, RAPGEFL1, RASAL1, RCC1, RECQL4, REEP6, REG4, RGS20, RHBDL2, RHCG, RHOD, RHOV, RNASE7, RNF128, RNF186, RNF222, RNF39, RNF43, RPTN, RRM2, S100A10, S100A11, S100A12, S100A14, S100A16, S100A2, S100A6, S100A7, S100A7A, S100A8, S100A9, S100P, SAA2, SACK1A, SACK1B, SACK1C, SACK1E, SACK1F, SACK1G, SACK1H, SAMD9, SAPCD2, SBSN, SCEL, SCNN1A, SDC1, SDCBP2, SDR16C5, SERINC2, SERPINB1, SERPINB13, SERPINB2, SERPINB3, SERPINB4, SERPINB5, SERPINB7, SFN, SFTA2, SGPP2, SH2D3A, SH2D5, SH3BP1, SKA1, SKA3, SLC15A1, SLC25A10, SLC27A4, SLC28A3, SLC2A1, SLC39A2, SLC39A4, SLC39A5, SLC44A4, SLC4A11, SLC52A3, SLC5A1, SLC6A14, SLC6A19, SLC6A20, SLC7A11, SLC9A3, SLCO1B3, SLCO4A1, SLPI, SLURP1, SMAGP, SORD, SOX9, SP6, SPDYC, SPINK5, SPINK7, SPINT1, SPINT2, SPRR1A, SPRR1B, SPRR2A, SPRR2D, SPRR2E, SPRR2F, SPRR2G, SPRR3, SQLE, ST14, STAP2, STRIP2, SULT2B1, SYT8, TACSTD2, TFAP2A, TGFA, TGM1, TGM3, TGM5, TINAG, TJP3, TLCD1, TLX1, TM4SF19, TM4SF20, TMC5, TMC7, TMEM125, TMEM171, TMEM184A, TMEM253, TMEM40, TMEM45B, TMEM54, TMEM79, TMPRSS11A, TMPRSS11B, TMPRSS11D, TMPRSS11F, TMPRSS13, TMPRSS4, TNFRSF11A, TNFSF9, TNNT1, TNS4, TOP2A, TOR4A, TPX2, TRIM10, TRIM15, TRIM16, TRIM29, TRIM31, TRIM54, TRIM7, TRIP13, TROAP, TSPAN1, TTC22, TUBA1C, TUBA4A, TUBAL3, TUBB4B, UBE2C, UGT1A1, ULBP2, UNC93A, UPP1, USH1C, USH1G, USP43, VIL1, VNN1, VSIG10L, VSNL1, WFDC12, WFDC5, WNT7B, XDH, ZIC2, ZIC5, ZNF185, ZNF750

Column: mmc4.xlsx-G3-VE-Names_of_the_transcripts_with_Gi3_-0_02
Caption: Table S4
Genes (381): A2ML1, ABCA8, ACKR1, ACP3, ADGRF1, ADH1B, ADH1C, ADH7, AGR2, AGR3, AKR1B10, ALDH1L1, ALDH3A1, ALDH3B2, ALOX12, ALOX12B, ALOX15B, ANKRD22, ANKRD35, ANXA1, ANXA8, ANXA9, APOBEC3A, AQP3, AQP5, ASPG, ATG9B, ATP10B, ATP12A, ATP13A4, ATP1A2, ATP6V0A4, B3GALT5, B3GNT6, BARX2, BBOX1, BCAS1, BICDL2, BLK, BLNK, BNIPL, BPIFB1, C16orf89, C1orf116, C7, CALML3, CALML5, CAPN14, CAPN6, CAPN8, CAPN9, CAPNS2, CASQ2, CCL14, CCL19, CD79A, CDH16, CDHR1, CEACAM1, CEACAM5, CEACAM6, CEACAM7, CERS3, CHL1, CHST9, CIMAP2, CLCA2, CLCA4, CLIC3, CNFN, CRABP2, CRCT1, CRISP3, CRNN, CRTAC1, CRYAB, CRYM, CSTA, CSTB, CTSE, CXCL17, CXCR2, CYP2C18, CYP2C19, CYP2C9, CYP2E1, CYP3A5, CYP4B1, CYP4F12, CYP4F22, CYP4F3, CYP4X1, CYSRT1, DAPL1, DEFB1, DEFB103B, DEFB4A, DEGS2, DENND2C, DES, DHRS9, DLG2, DMKN, DNASE1L3, DSG1, DSG3, DUOX1, DUOX2, DUOXA1, DUOXA2, ECM1, ECRG4, EDN3, EHF, EMP1, ENDOU, ENTREP1, EPGN, EPHX3, EPS8L1, ERN2, EVPLL, EYA2, FABP4, FAM107A, FAM25A, FAM25G, FAM3B, FAM3D, FAT2, FCER1A, FCGBP, FDCSP, FER1L6, FETUB, FGFBP1, FLG, FLG2, FMO2, FOXE1, FOXN1, FUT3, FUT6, GABRP, GBP6, GCNT3, GCOM1, GDPD3, GFRA1, GGT6, GJB2, GJB6, GPR15LG, GPX3, GREM2, GRHL3, GSDMC, GSTA1, GYS2, HDC, HEPACAM2, HEPHL1, HMGCS2, HOPX, HPGD, HSPB8, IGFL1, IKZF2, IL1RN, IL33, IL36B, IL36G, IL36RN, IVL, JCHAIN, KLHDC7A, KLK10, KLK11, KLK12, KLK13, KLK5, KLK6, KLK7, KLK8, KLK9, KPRP, KRT1, KRT13, KRT14, KRT15, KRT16, KRT20, KRT3, KRT4, KRT5, KRT6A, KRT6B, KRT6C, KRT78, KRTDAP, LCN2, LDHD, LGALS7, LGALS7B, LGALS9B, LGALS9C, LGI3, LIPH, LRG1, LRRC26, LRRK2, LTF, LY6D, LY6G6C, LYNX1, LYPD2, LYPD3, MAB21L3, MAB21L4, MADCAM1, MAL, MS4A1, MUC15, MUC20, MUC21, MUC4, MUC5B, MUCL3, MYOC, MYRIP, NCCRP1, NIPAL4, NTS, NYAP2, OTOP2, OTOP3, PADI1, PAX9, PCP4, PCP4L1, PDZK1IP1, PGA3, PGC, PGLYRP3, PGLYRP4, PI16, PI3, PIGR, PIK3C2G, PKP1, PLA2G2A, PLA2G3, PLA2G4E, PLA2G4F, PLAC8, PLCH2, PLCXD3, POF1B, PPL, PPP1R3C, PPP2R2C, PROM1, PRR15L, PRSS27, PRSS3, PSAPL1, PSCA, PTK6, PTPRZ1, RAET1E, RAET1G, RAET1L, RASAL1, RBM20, RDH12, RHCG, RNASE7, RNF222, RORC, RPTN, RRAD, S100A12, S100A14, S100A2, S100A7, S100A7A, S100A8, S100A9, S100P, SACK1C, SACK1E, SBSN, SCARA5, SCEL, SCNN1A, SCNN1B, SCNN1G, SDCBP2, SDR16C5, SERPINB13, SERPINB2, SERPINB3, SERPINB4, SFTA2, SH2D1B, SLC10A6, SLC13A4, SLC16A7, SLC26A9, SLC39A2, SLC44A4, SLC5A1, SLC60A1, SLC6A14, SLC7A4, SLC9A3, SLC9A4, SLPI, SLURP1, SNX31, SOX21, SPAG17, SPDEF, SPINK5, SPINK7, SPNS2, SPRR1A, SPRR1B, SPRR2A, SPRR2D, SPRR2E, SPRR2F, SPRR2G, SPRR3, SPTSSB, ST6GALNAC1, STEAP4, SULT1B1, SULT2B1, SUSD4, SYNPO2L, SYTL5, TCN1, TENT5B, TF, TFF1, TFF2, TFF3, TGM1, TGM3, TGM5, TJP3, TMC5, TMEM40, TMEM45B, TMPRSS11A, TMPRSS11B, TMPRSS11D, TMPRSS11F, TMPRSS2, TPRG1, TRIM29, TSPAN8, TTC9, UGT1A10, UGT1A7, UPK1A, UPK1B, UPK3B, USH1G, VSIG10L, VSIG2, VSIG8, WFDC12, WFDC5, ZBTB16, ZBTB7C, ZG16B, ZNF185, ZNF536, ZNF750

Column: mmc4.xlsx-G3_VE-Names_of_the_transcripts_with_Gi3_0_01
Caption: Table S4
Genes (522): ACAN, ADAM12, ADAMTS12, ADAMTS2, ALDH1L2, ALX4, ANKRD13B, ANLN, ANPEP, APLN, APOC1, APOE, ARHGAP11A, ARL9, ASF1B, ASPM, ATAD2, ATAD5, AUNIP, AURKA, AURKB, B4GALNT1, BAG2, BARX1, BEND6, BGN, BIRC5, BLM, BMP8A, BOP1, BRCA1, BRCA2, BRIP1, BUB1, BUB1B, C18orf54, C1QL4, C1QTNF6, C5orf34, CABYR, CACNA1B, CBS, CCDC74B, CCL13, CCL3, CCL3L1, CCL4L2, CCL7, CCL8, CCN4, CCNA2, CCNB1, CCNB2, CD276, CDC20, CDC25B, CDC25C, CDC45, CDC6, CDC7, CDCA2, CDCA3, CDCA5, CDCA7, CDCA7L, CDCA8, CDH11, CDK1, CDK2, CDKN3, CDT1, CENPA, CENPE, CENPF, CENPH, CENPI, CENPK, CENPM, CEP55, CERCAM, CFAP251, CHAF1B, CHEK1, CHN1, CHRNA1, CHRNA5, CHST13, CILP2, CIP2A, CKAP2L, CKS1B, CKS2, CLDN6, CLEC5A, CLSPN, CMSS1, CMTM3, COCH, COL10A1, COL11A1, COL12A1, COL1A1, COL1A2, COL24A1, COL26A1, COL3A1, COL4A1, COL4A2, COL5A1, COL5A2, COL6A1, COL6A2, COL6A3, COL8A1, CPXM1, CSAG3, CSF2, CSMD2, CST1, CTHRC1, CXCL5, CXCL8, DBF4B, DCLK3, DDIAS, DDN, DEPDC1, DEPDC1B, DLGAP5, DLL3, DLX1, DLX6, DMC1, DNA2, DNAH14, DNMT3B, DOC2A, DPF1, DRP2, DSCC1, DTL, DUSP9, E2F1, E2F7, ECT2, ELOVL2, EME1, EN1, ENPEP, EPDR1, EPHB2, EPHX4, EPYC, ERCC6L, ESCO2, ESM1, EVA1A, EXO1, FADS1, FADS2, FADS3, FAM133A, FANCA, FANCB, FANCI, FAP, FBN2, FBN3, FBXO43, FBXO5, FCGR2A, FCGR3A, FCHO1, FEN1, FGF19, FGF5, FKBP10, FN1, FNDC1, FOXL2, FOXL2NB, FOXM1, FSD1, FZD2, FZD9, GAL, GAS1, GAS2L3, GBX2, GINS1, GINS2, GINS4, GJB7, GPC2, GPR158, GPR176, GPR19, GPR3, GPX8, GRIN2D, GTSE1, GUCA1A, H1-3, H1-4, H1-5, H2AC16, H2AC17, H2BC11, H2BC15, H2BC17, H3C14, H3C2, H3C8, HASPIN, HELLS, HJURP, HK3, HLTF, HMGA2, HMGB3, HMMR, HOXA10, HOXA11, HOXA13, HOXB7, HOXB9, HOXC10, HOXC11, HOXC8, HOXC9, HOXD10, HOXD11, HOXD13, HOXD9, HROB, HSF2BP, HTRA3, IBSP, ICAM5, IGF2, IGF2BP1, IGF2BP2, IGF2BP3, IGFBPL1, IKBIP, IL11, IL24, IL32, INHBA, IQGAP3, ISL2, ITGA11, KCND2, KCNG3, KIF11, KIF14, KIF15, KIF18A, KIF18B, KIF20A, KIF23, KIF26B, KIF2C, KIF3C, KIF4A, KIF4B, KIFC1, KISS1R, KNL1, KNSTRN, KNTC1, KPNA2, KREMEN2, LAMA1, LAMB1, LGALS1, LHX2, LINGO1, LMNB1, LMX1B, LOXL2, LOXL3, LPCAT1, LRFN4, LRRC15, LRRIQ1, LRRN4, LUM, MAD2L1, MAGEA3, MAGEA6, MAPK12, MAPK15, MATN3, MCM10, MCM2, MCM4, MCM6, MCM7, MELK, MELTF, MESP2, MEST, MEX3A, MFAP2, MICB, MKI67, MMD, MME, MMP1, MMP11, MMP12, MMP13, MMP3, MND1, MSC, MSI1, MSR1, MSX1, MTBP, MTFR2, MYBL2, NCAPD2, NCAPG, NCAPG2, NCAPH, NDC80, NEIL3, NEK2, NEMP1, NETO1, NID2, NKD2, NKX3-2, NOX4, NRK, NRSN2, NUDCD1, NUF2, NUSAP1, OGDHL, OIP5, OLFML2B, OLR1, ORC1, ORC6, OSM, P3H1, P3H4, P4HA1, P4HA3, PAEP, PAICS, PALM2AKAP2, PAQR4, PARPBP, PBK, PCLAF, PCOLCE, PCSK9, PDGFRB, PDGFRL, PEG10, PFN2, PIF1, PIMREG, PKMYT1, PLAU, PLEKHG4B, PLK1, PLK4, PLOD1, PLOD3, PLPP4, PLPPR3, PMEPA1, POGLUT2, POLE2, POLQ, POPDC3, POSTN, POU6F2, PRAME, PRC1, PRELID3A, PRIM1, PRIM2, PRR11, PRR7, PRRX1, PRTFDC1, PSMC3IP, PSRC1, PTK7, PTPRN, PXDN, QPRT, RAC3, RAD51, RAD51AP1, RAD54B, RAD54L, RASL10B, RBL1, RCC1, RCN3, RCOR2, RDM1, RECQL4, RFC3, RFC4, RFX8, RGS16, RHEBL1, RMI2, RNASEH2A, RPL39L, RRM2, RUMY1, RUMY2, RUMY4, RUVBL1, SALL4, SCARB1, SCARF2, SEMA5B, SERPINH1, SGO1, SGO2, SH2D5, SHCBP1, SHOX2, SIX1, SIX2, SIX3, SIX4, SKA1, SKA3, SLC19A1, SLC24A2, SLC2A6, SLC30A3, SLC5A12, SMC1B, SMC2, SMOC1, SNAI1, SNX10, SOX11, SPAG5, SPARC, SPATA17, SPC24, SPC25, SPINDOC, SPOCK1, SPP1, SPSB4, SSC4D, ST8SIA2, STC2, STIL, STMN1, SULF1, SYT1, TACC3, TBC1D31, TCF15, TCOF1, TDO2, TEAD4, TEDC2, TERT, TESMIN, TET1, TEX15, TFRC, TGFBI, THBS2, THY1, TICRR, TIMELESS, TK1, TMEFF1, TMEM26, TMEM38B, TNC, TNFAIP6, TNNI3, TONSL, TOP2A, TPX2, TRAIP, TREM1, TRIP13, TROAP, TTK, TYMS, UBE2C, UBE2S, UBE2T, UCHL1, UHRF1, ULBP1, VCAN, WDHD1, WDR54, WDR62, WDR76, WNT2, WT1, XCL1, XIRP1, XRCC2, YBX2, ZBTB10, ZIC5, ZNF114, ZNF367, ZNF469, ZNF695, ZWINT

Column: mmc4.xlsx-G4-VE-Names_of_the_transcripts_with_Gi4_-0_02
Caption: Table S4
Genes (155): AADAC, ACADL, ADH1C, ADH7, AKR1B10, AKR1C1, AKR1C2, AKR1C3, ALDH1A1, ALDH3A1, ANXA10, ARHGDIG, ARHGEF26, ATP13A4, B4GALNT4, BEX1, BEX2, BMP3, BMP7, CACNA1B, CAMK2B, CAPN13, CBS, CCDC190, CEL, CES1, CHGA, CHGB, CHODL, CHP2, CHST9, CLDN8, CLGN, CLIC6, CLUL1, COCH, CPLX2, CRABP1, CSMD1, CYP26A1, CYP4F11, CYP4F3, DAPL1, DIRAS2, DLX6, DMRT2, EEF1A2, ELAPOR1, ENPP5, EPHA7, ERICH5, ESRRG, FADS6, FAM3B, FAXC, FBN3, FETUB, FGF19, FGF9, FGFBP2, FOXA1, FREM2, FSTL4, FUT9, GABRB2, GCNT2, GPC3, GPLD1, GSTA1, GSTM2, GSTM3, HS6ST3, IGFBP2, IGSF10, IGSF11, IRX6, JAKMIP3, KCNE2, KCNJ11, KCNJ16, KCNK2, KCNMB2, KIAA0319, KIAA1549, KIF1A, KLF15, LGI3, LONRF2, LRP1B, MAP7D2, MED12L, MRAP2, MSI1, MUC15, MYEF2, MYO3A, NALF2, NKAIN2, NTRK2, NTS, OGDHL, OPRK1, OXGR1, PCLO, PCSK1N, PCSK2, PEG10, PGA3, PGC, PIK3C2G, PLPPR1, POU6F2, PRAME, PRKAA2, PSCA, PTPRT, RAB6B, RBM11, RIMKLA, RIMS4, RND2, RPRM, RPS6KA6, SAMD12, SBK1, SCN9A, SHISA9, SLC29A4, SLC6A4, SLC9A2, SLC9A4, SNX31, SOST, SOSTDC1, SOX2, SOX21, SPTSSB, STXBP5L, SUSD4, SYN2, TEX15, TLCD4, TMEM116, TRIM50, TSPAN7, UGT1A10, UGT1A6, UGT1A7, UGT1A9, VWA5B2, VWDE, WIF1, WNK2, ZBTB7C, ZDHHC2
